Paper: PMC3771687
Source: Rummagene, which extracts columns of genes from supplementary tables. Genes are given as human symbols even where the study used another organism, and not in the table's order.

Column: biology-02-00976.nxml--Nuclear_Body_Component
Caption: Several human disorders associate with mutations in genes encoding nucleolar proteins (**Table 3**)  Selected human diseases associated with mutations in genes encoding nuclear body componentsNucleolusTCOF1POLR1DPOLR1CRPS19RPS24RPS17RPL35ARPL5RPL11RPS7RPS10RPS26RPL26WRNBLMNuclear SpecklePRPF3PRPF6PRPF8SNRNP200EFTUD2RBM8ATranscription FactoryPOLR3APOLR3BMED12MED17MED23MED25ERCC2ERCC3GTF2H5Cajal BodySMN1DKC1NHP2NOP10TERTWRAP53TERCGemini of Cajal Body
Genes (49): KHDRBS1 NOP56 HSF1 PRPF3 SON RAE1 WRAP53 CPSF3 NOP10 GEMIN2 SRSF2 CPSF2 SLBP CASP8AP2 SRSF7 SRSF4 GEMIN4 NONO SNU13 SRSF5 SRSF1 NPAT EIF4A3 SFPQ SMN1 RBM8A SRSF6 NHP2 SRSF9 HSF2 NOLC1 CLK1 SAFB CPSF1 CPSF4 MAGOH GEMIN7 TERT GEMIN6 GEMIN8 NOP58 GEMIN5 RNPS1 DDX20 GAR1 HINFP SRSF3 PSPC1 ZPR1

Column: biology-02-00976.nxml--Synonyms
Genes (30): CSTF2 RBM8A CASP8AP2 NELFCD GAR1 SRSF9 NOP10 NOLC1 NELFA GEMIN6 WRAP53 SRSF3 NHP2 DKC1 NELFB CPSF6 CPSF3 KHDRBS1 SRSF1 NPM1 GEMIN7 CPSF2 CPSF1 PSPC1 SRSF2 NELFE CPSF4 EIF4A3 SNRNP200 NUCLEOLIN

Column: biology-02-00976.nxml--Gene
Genes (17): DKC1 SNRNP200 BLM WRN RPS26 TERT POLR1D TCOF1 RPL26 RPL5 RPS24 RPL35A RPS7 RPL11 POLR1C RPS19 RPS17
